Paper: PMC8365305
Gene lists read by software from the paper's tables and supplementary files (Rummagene). Names were converted to human gene symbols, whatever the organism studied; row order is not kept.

Column: fcell-09-619795.nxml--Gene
Caption: reaction was performed on the instructions of the RT-qPCR kit (Thermo Fisher scientific). Primers (**Table 1**)  Primer sequence for RT-qPCRGAPDHEZH2EZH1EHMT2DLX5DLX5 ChIP primer 1DLX5 ChIP primer 2
Genes (5): EHMT2 GAPDH EZH2 EZH1 DLX5
